Source: Rummagene, which extracts columns of genes from supplementary tables. Genes are given as human symbols even where the study used another organism, and not in the table's order.

Genes (7): C2, C3, C4A, C5, C6, C7, C9
Column: 122_2011_Article_1721.nxml--Group; 122_2011_Article_1721.nxml--LG
Caption: of these were significant at the GW significance level (P < 0.05) (see Table **4**)  Quantitative trait loci identified for broccoli head and leaf traits using multiple-QTL model analysis of the MGDH broccoli mapping populationPGWC2C4C6C7C5C9C3

Paper: PMC3608877
